Gene lists read by software from the paper's tables and supplementary files (Rummagene). Names were converted to human gene symbols, whatever the organism studied; row order is not kept.

Genes (8): TNFSF8 NPPC MTNR1B ITGAL CSF3R PIK3CG CD79A S100A1
Column: KBIE_12_1864096.nxml--ID
Caption: A total of nine DIRGs related to clinical outcomes were extracted (P < 0.05) (**Table 1**)  The specific information of IRGsITGALCD79APIK3CGTNFSF8CSF3RMTNR1BS100A1NPPCIGLV1-51

Paper: PMC8806312
